Paper: PMC13646911
Source: Rummagene, which extracts columns of genes from supplementary tables. Genes are given as human symbols even where the study used another organism, and not in the table's order.

Column: v1.xml-Table_2-Genetic_variants_n
Genes (19): ADA, ADA2, ATM, BTK, CTLA4, DCLRE1C, ELANE, FOXP3, IFNGR1, IKZF1, LIG1, MAGT1, NBN, NFKB1, NFKB2, PIK3CD, PIK3R1, SH2D1A, WAS
